Paper: PMC10806268 (part 113 of 167)
Source: Rummagene, which extracts columns of genes from supplementary tables. Genes are given as human symbols even where the study used another organism, and not in the table's order.

Column: mmc5.xlsx-h_all_v2022_1_Hs_symbols-Unnamed_438
Genes (426): A4GALT, ABCA4, ABCC1, ABCD3, ABL1, ABLIM1, ABRAXAS2, ACD, ACOT11, ACTG1, ACTL6A, ADAM17, ADTRP, AGTRAP, AHCTF1, AKR1C3, AMELX, AMFR, AMIGO3, ANGEL1, ANKRD13D, ANXA1, ANXA8, AP1AR, AP5B1, APBB1IP, APOC2, AQP8, ARG1, ARHGAP12, ARHGAP19, ARHGAP28, ARHGAP8, ASAH2B, ATG5, ATP2B2, ATP5PF, ATP7A, AVPR2, B2M, BCL2, BDNF, BEND6, BHLHE40, BIN2, BMS1, BNIP3, BRCA2, BRD4, BRD7, BRSK2, BUB1B, C15orf62, C1QBP, C2CD4B, CACNA1D, CACNB4, CACNG6, CALB2, CANX, CAVIN1, CBLN1, CCL18, CCL8, CCR1, CCS, CD1E, CD2, CD28, CD46, CDC42, CDK5RAP3, CDKAL1, CDKL5, CENPU, CENPW, CFD, CHD5, CHMP6, CLPP, CNEP1R1, CNTN6, COL28A1, COTL1, CPNE1, CREG1, CROCC, CRTC1, CTTNBP2, CX3CL1, CXCL12, DEFB103A, DEFB107A, DEFB124, DNAAF19, DNAJC17, DOCK7, DPY19L4, DYNLT2B, EDEM1, EEF2K, EGLN1, EMC10, ENPP4, ERRFI1, ESYT3, ETFBKMT, ETNK1, FANK1, FASLG, FBXO40, FBXW5, FGD3, FGF20, FGF23, FGFR3, FKBP8, FMN1, FOLR1, FOSL1, FTHL17, FUT1, FXN, FYN, FZD3, GAB2, GABRD, GABRG3, GABRP, GAPVD1, GATA2, GBA3, GDF10, GJA4, GLI3, GPR162, GPR37L1, GREM1, GRIN1, GTF2B, GTPBP4, GUCY1B1, H2BC1, H3-3B, H3C15, HAAO, HCN3, HELZ2, HEY2, HNF4G, HOXB7, HSPA13, HSPA1B, HSPB1, HTR2C, ICAM5, IDO1, IFNA5, IFT20, IGF2, IKZF3, IL1B, IL36RN, IL6, IL6R, INHA, INO80, INSR, IQGAP1, IRF1, ITGA2, ITGA4, ITGB1, ITGB6, JAK2, JAM3, JUN, KCNE2, KCNJ5, KCNMB4, KCTD13, KIF18A, KLF13, KRT1, KRTAP5-7, LEP, LEPR, LFNG, LIPC, LRP2, LRSAM1, LYG2, LYN, LZTS3, MAD2L1BP, MAP1A, MAP6, MAPKAPK5, MAPKBP1, MASP1, MBNL3, MCM2, MDK, MED4, MFGE8, MICALL2, MICB, MIF, MMRN2, MORC1, MR1, MRPS15, MTA1, MTTP, MUC1, MYC, MYOCD, MYOD1, NANOS1, NANOS3, NCKAP5, NCKAP5L, NEFH, NGF, NGFR, NKG7, NLGN2, NLRC5, NOS1, NOS2, NOSIP, NOTCH1, NPPA, NPTN, NPVF, NSD2, NVL, NYAP2, OGT, OLA1, ONECUT2, OR2T27, OR2T6, OR2T8, OR52L1, OR6N2, OXTR, P4HB, PADI6, PAK2, PANX1, PAXIP1, PCOLCE, PDE4A, PDGFB, PDGFD, PDK3, PDZD11, PER2, PGA3, PHF1, PHF21A, PIK3CB, PKD2, PLCB2, PLCE1, PLCZ1, PLEC, PLXNA4, PLXNB1, PMAIP1, POLA1, POLH, PON2, PPEF2, PPP1R3B, PPP2R5E, PPP3CB, PRAM1, PRDM9, PRKAB1, PROK2, PROS1, PRPF31, PTGES, PTPN11, PTPN23, PTPRC, QRICH2, RAB4A, RAB5A, RAB8A, RAMAC, RAX2, RBPJ, RCC2, RELL2, RELN, RGCC, RHOBTB3, RHOF, RIPK3, RNASE3, RNF130, RPL7, RPS14, RPS21, RPS6, RRP1B, RTTN, RUBCN, RWDD3, SAMM50, SASH3, SCAF11, SCNN1G, SEC14L2, SELENON, SEMA6D, SENP1, SENP3, SEPTIN6, SF3B1, SGK1, SH3BGRL, SH3GLB1, SHH, SIRT1, SIX1, SLC11A1, SLC13A3, SLC24A1, SLC25A31, SLC25A4, SLC26A6, SLC30A3, SLC35B2, SLC39A14, SLC39A6, SLC44A2, SLC4A8, SLC5A12, SLC6A3, SLX4, SLX9, SMAD4, SMARCD3, SMG1, SMPD3, SMURF2, SNAI3, SNCA, SNRPB, SNX12, SNX5, SOD1, SOD2, SORBS2, SOS2, SOX17, SOX5, SPA17, SPATC1L, SPTBN2, SSNA1, STH, STIL, STIM1, STOML2, STX7, SUPT6H, SUZ12, TAC4, TAF3, TAS2R46, TBP, TCHP, TCP1, TDO2, TERF2, TGFB1, TLR4, TM4SF5, TMEM223, TMF1, TNFRSF14, TRHDE, TRIM62, TRMT10C, TRPM1, TRPM8, TSC2, TSG101, TSHB, TTC19, TTC7A, TYK2, UBAP1L, UBXN1, UBXN7, UGT2B10, ULK1, UPF2, USP17L2, VCP, VEGFB, VIL1, VNN1, VPS28, VPS35, VPS4B, WDR19, WEE1, WLS, WNT3A, WRNIP1, WWTR1, XBP1, XRCC5, ZBED1, ZC3H12A, ZCCHC3, ZFP36, ZFYVE16, ZFYVE28, ZNF777

Column: mmc5.xlsx-h_all_v2022_1_Hs_symbols-Unnamed_439
Genes (423): AAK1, ABCB10, ABCG5, ACADVL, ACKR3, ACTBL2, ALOX15, ALS2, ALX1, ANGPTL4, ANKIB1, ANKRD2, ANXA2, AP2M1, AP3D1, APLP2, APOC1, APOL2, ARF4, ARG2, ARHGAP45, ARHGEF5, ARRB1, ARRB2, ARRDC3, ART1, ASB17, ASPM, ATG13, ATG3, ATG9A, ATP2B3, ATP6V0D1, ATP7B, ATXN2, AURKA, AURKB, BARHL2, BCL10, BCO2, BIN1, BLOC1S3, BMP2, BMP6, BMX, BNIP3L, BOD1, BORCS8, BRSK1, BSG, BTBD18, BUB1, BUB1B-PAK6, C4B, C5, CABP5, CACNA1E, CAMKK1, CBLN2, CCL11, CCL19, CCN3, CCNB1IP1, CD2, CD38, CD3E, CD80, CDC42BPG, CDK5RAP2, CEP131, CERS2, CFAP65, CHMP6, CLIC4, CNOT11, CNOT12, CNTN5, CPEB1, CRCP, CROCC, CSDE1, CXCL9, DBNL, DDX4, DEFB108B, DEFB114, DEFB125, DIXDC1, DNAAF3, DOLPP1, DPF3, DPM3, DSE, DST, EEF2K, ENPP3, ENTPD1, EPC2, ESRP2, EZR, FADS1, FBXO25, FEV, FGF23, FGFR2, FIBIN, FOLR3, FOSL2, FOXJ2, FPR2, FRG1, FUT2, FXYD4, G6PC2, GAB1, GABBR1, GABRE, GABRP, GABRR1, GALNT10, GATA3, GBA2, GCNT1, GDI1, GDNF, GET3, GFRA1, GJA5, GJB2, GLDN, GLRA1, GNG13, GNG2, GOPC, GPC3, GPR137B, GPR37, GPSM3, GRIN2A, GRM5, GTF2E1, GUCY1B1, H1-1, H2AB3, HAMP, HDAC4, HDGFL2, HEPACAM2, HEY2, HMGB1, HOPX, HOXB9, HPCA, HRNR, HSPA8, HSPG2, HTR3A, IDI2, IFI6, IFIT1, IFNA6, IGF2R, IHH, IL10, IL2, IL23A, IL33, IL4, IL6ST, INHBA, IREB2, IST1, ITGA2B, ITGA7, ITGB1, ITGB3, ITGB3BP, JAGN1, JAK3, JUP, KALRN, KANSL2, KCNJ6, KIF4A, KLF4, KLHDC10, KRT27, KRTAP5-11, LAPTM5, LAT, LCMT2, LEPR, LETM1, LHX1, LLGL2, LOC102724971, LPCAT4, LRP6, LRRK1, LTN1, MADD, MAIP1, MAP1B, MAP2K1, MAPT, MBL2, MCHR1, MCM3, MCM3AP, MCU, MDC1, MEA1, METAP1, MFGE8, MIF, MLH1, MLXIPL, MMP9, MMRN2, MORC2, MPC2, MRPS11, MST1, MT3, MTX1, MYB, NAALADL2, NCOR2, NDUFS3, NEFL, NINJ1, NKX3-1, NME9, NOCT, NOD2, NOG, NOS1AP, NOS3, NPC1, NPY, NR1D1, NTF3, NTMT1, NTNG1, NUBP1, OBSL1, ONECUT1, OR1L4, OR2AG2, OR2T3, OR2T35, OR6K2, ORMDL3, OSBP, P2RX1, P3H1, PACSIN1, PAK3, PAPLN, PARD6G, PDK4, PDX1, PEX12, PGA4, PGAM1, PGR, PHACTR2, PICK1, PIK3CD, PILRB, PIN1, PKLR, PLS1, PLXNA3, PLXNB3, PML, POFUT1, POLE, POLR2I, PON3, PPARG, PPP1R12C, PPP3CC, PPRC1, PRKAB2, PRKCG, PRPF18, PRTN3, PSAP, PSMG2, PSPC1, PTBP1, PTCH1, PTN, PTPN14, PTPN20, PTPN3, PTPRH, PYCR1, PYGO2, RAB11FIP5, RAB27B, RAB3GAP2, RAB5A, RAC1, RBM15, RGPD5, RGPD8, RGS2, RHO, RHOA, RIN3, RIPK2, RNASE4, ROBO1, RPL13A, RPL7A, RPRD1A, RPS6KA2, RPS7, RRM2B, RSL24D1, RTBDN, RUFY1, S100A8, SALL3, SATB2, SCAI, SCGB1A1, SCIMP, SCRIB, SEC13, SEMA7A, SERPINB8, SHLD2, SHMT1, SHOX2, SIN3A, SIX1, SKIL, SKP2, SLA2, SLC1A1, SLC25A5, SLC30A4, SLC43A1, SLF1, SLIT2, SMARCE1, SMC1A, SNAP91, SNX33, SNX9, SOCS2, SOD1, SOS1, SOX14, SOX2, SOX4, SPAST, SPDL1, SPDYA, SPIRE1, SRC, SRGAP2, SRPX2, SRR, SS18L1, STARD3NL, STEAP4, STING1, STK10, SUPV3L1, SUV39H1, SYT8, TAAR5, TARDBP, TAS2R39, TAS2R5, TBX2, TCAP, TGFB1, TGFB2, THEMIS, TICRR, TIPARP, TLE1, TLN1, TMEM109, TMEM129, TNFRSF21, TNFSF11, TNP1, TRIM24, TRPC5, TRPV4, TSLP, TSPEAR, UBXN7, UGT2B15, USP30, USP7, USP9X, VDAC1, VPS50, WASHC2C, WDR43, WDR62, WNK1, WNT10B, WRAP73, WRN, YTHDC1, YTHDF1, YWHAG, YWHAH, ZBTB12, ZDHHC3, ZDHHC9, ZFHX3, ZG16, ZNF341, ZNF777

Column: mmc5.xlsx-h_all_v2022_1_Hs_symbols-Unnamed_440
Genes (427): ABCC8, ABCG8, ABHD5, ABLIM2, ABR, AGAP5, ALDH18A1, ALDOB, ALKBH7, ALOX5AP, ALS2, AMBRA1, ANAPC2, ANGPT2, ANKFY1, ANKRD33, APBB1, APOA4, APOC3, APOH, ARF6, ARHGEF28, ARL2, ASCC2, ATF3, ATG4D, ATP13A3, ATP2B4, ATP2C2, ATP5PO, AXIN1, BARHL2, BAX, BICRA, BMAL1, BMI1, BMP10, BMP7, BOD1L1, BOK, BTG2, BUB1B, C1QTNF12, CA2, CALR, CAMK2N1, CARMIL1, CARTPT, CBLN3, CCL13, CCL20, CCL5, CCN3, CCNB2, CD1D, CD46, CD86, CDIP1, CDKL5, CDT1, CEP152, CHSY1, CHTF8, CLDN18, CLDN5, CLEC12B, CLEC2A, CLIP3, CLSTN3, CNOT11, CNOT2, CNTNAP2, CSDE1, CUL7, CXCL10, CXCL9, CYP4F2, CYRIB, DDX49, DEFB110, DEFB124, DEFB128, DENR, DGCR8, DLL1, DNAI2, DNAJC1, DOC2B, DOCK5, DUOX2, DUSP22, DYNC1LI2, EIF2AK1, ENTPD2, EPGN, ERO1A, F8A1, FADD, FASTKD3, FBXO7, FGFR4, FOXH1, FRMD7, FUS, FUT3, FXYD2, GABBR1, GABPA, GABRG1, GABRR1, GATA4, GBP1, GCM1, GCNT2, GDNF, GFAP, GGA1, GHDC, GHRH, GHRL, GHSR, GIGYF2, GLRA1, GMCL1, GNL3, GOLGA7, GPR158, GPR88, GRHL3, GRIN2B, GRK5, GSAP, GSK3A, GSTO1, GTF2E2, H2BC12L, H3-3A, HAPLN4, HDAC1, HEY1, HMGB2, HNRNPLL, HNRNPU, HPN, HSPB1, HTRA2, HYAL1, IFIT5, IFNA1, IFNA7, IGF1, IGF2BP1, IGFBP1, IL10RA, IL10RB, IL1RN, IL33R, IL38, IL7, IL9, INHBB, INPP5E, IRGM, IRS1, ITGA3, ITGA6, ITGAV, ITGB6, ITPR1, JHY, JUN, JUND, KANK2, KAT6B, KCNJ8, KCNK18, KDM1A, KIAA1614, KIF15, KIF24, KIT, KLHL1, KLK3, KMO, KRT1, KSR1, LBP, LFNG, LHCGR, LHX2, LIF, LLGL1, LMTK2, LONRF1, LTN1, MACF1, MAD2L1, MAGEE1, MAN1C1, MAP2, MAP2K2, MBD2, MCM4, MCOLN2, MED1, MEF2C, MEN1, MESP1, MGST1, MILR1, MLH1, MMD, MMP2, MMP25, MMP3, MRPS9, MSGN1, MTNR1B, MTO1, MTSS1, MUC13, MYBL1, MYH9, MYOCD, NAA10, NAA80, NAGK, NALCN, NBN, NCK2, NCKAP1L, NCSTN, NF1, NHERF1, NKX3-1, NLRP2B, NODAL, NOG, NOL3, NOX5, NPTN, NR4A3, NTRK1, NUDCD3, NUDT8, OR10J1, OR10R2, OR2T7, OR4A47, OR4F29, OTC, OTP, OXA1L, P2RX3, P2RY10, PAM, PARD6B, PCID2, PDCD4, PDPK1, PDYN, PEG10, PELO, PGAM2, PGLYRP1, PHB1, PIGR, PIK3R5, PIN1, PKD2, PKM, PKMYT1, PLA2G6, PMP22, PNKD, POLR2I, POLR3D, PPP3R1, PRDM14, PREPL, PRKAA1, PRKAG1, PRKCD, PRKRIP1, PRNP, PRR5L, PRRG1, PSEN1, PSMB8, PSRC1, PTGFRN, PTPN11, PTPRJ, PYGB, RAB7A, RAC1, RAC3, RACGAP1, RASSF2, RAVER2, RB1CC1, RBM4B, RC3H2, RGS4, RHAG, RICTOR, RIGI, RNASE6, RNF111, RNF112, RNF135, ROBO2, ROCK2, RPL11, RPL13A, RPS7, RSAD2, RUNX1, RXFP4, S100A9, SACK1E, SAP30, SCN2A, SDC2, SEC16A, SELENOS, SEMA5B, SERINC5, SERPINA10, SESN1, SETD2, SF3B3, SFRP1, SFTA2, SHC1, SHMT2, SIRPA, SKI, SLC11A2, SLC16A2, SLC17A7, SLC17A8, SLC1A1, SLC1A2, SLC22A8, SLC25A6, SLC2A8, SLC30A1, SLC35D3, SLC4A9, SMAD5, SNAI2, SNX21, SOD1, SOD2, SOX11, SOX4, SPAST, SPCS2, SPMIP10, SPTBN1, SPX, SRD5A1, STAC3, STAT5B, STIL, STK11, SUN2, SVBP, SYCP1, SYT7, TAAR9, TASL, TBX18, TBX5, TEFM, TERF2IP, TFPT, TGFB3, THG1L, TLR4, TMEFF1, TMEM38A, TMEM41B, TMX3, TOP3A, TP63, TREM2, TRIM41, TRMT10C, TRPC4AP, TSG101, TSPAN8, TSPO, TTBK1, TTC7A, TTI1, TTLL13, TTR, TUBA3E, TXNDC8, UBB, UBE2B, UBE2L6, UBXN4, UGT2B17, URB1, USO1, USP17L8, VAV1, VENTX, VRK3, VSTM5, WAS, WBP2, WNK4, WNT4, WT1, XBP1, XPC, XRN1, YTHDF3, ZC3H4, ZDHHC20, ZNF133, ZNF804A, ZSCAN25

Column: mmc5.xlsx-h_all_v2022_1_Hs_symbols-Unnamed_441
Genes (428): ABCG2, ABHD12, ABL1, ACR, ACSM2B, ACVR1B, AFAP1L2, AGER, AKAP12, ANGPTL3, ANKRD1, ANXA1, AP1S2, APP, AQP1, AR, ARB2A, AREG, ARHGEF25, ARHGEF3, ARID1A, ARL2BP, ARRB2, ASAH1, ASCL1, ASTL, ATF4, ATG4B, ATP2C2, ATP5MC1, ATP7A, ATP7B, ATRX, AURKC, AXIN1, B2M, BAG4, BARX2, BCAS3, BCL11A, BMP2, BMP2K, BMPR1B, BRCA2, BRD4, BTG2, C21orf91, CACNA1A, CACNA1F, CALCA, CARD11, CAV1, CAVIN4, CBLN4, CCDC51, CCL14, CCL19, CCL21, CCNL1, CD177, CD4, CD40, CD47, CDA, CDC26, CEACAM1, CHMP4A, CHMP7, CILK1, CITED1, CLCF1, CLIC4, CLIP3, CNTLN, COLEC11, COQ5, CORT, CRACR2A, CRIM1, CTSA, CYCS, DAAM2, DCHS1, DCTN5, DEFB112, DEFB130A, DHRS7B, DLL1, DNAAF19, DNAJC27, DOC2A, DOCK10, DYRK1A, EFEMP2, EIF6, ELMOD2, ELP5, ENOPH1, ENY2, EPCAM, EPPK1, ESPL1, ETAA1, EXO1, EXOSC4, FBXO10, FEM1A, FFAR3, FGR, FNDC3A, FOXE3, FOXK2, FRK, FXYD4, FZD4, FZD5, GABRA1, GABRG2, GABRR2, GAP43, GCLC, GFAP, GFER, GGNBP2, GHRL, GHSR, GID8, GIGYF2, GJA8, GLRA2, GMCL2, GNAI2, GOLGA8Q, GPER1, GPR45, GPX4, GRHL2, GRIN2C, GRIPAP1, GSK3B, GTF2F1, GUCY2F, GZMB, H2AC25, H3-3B, HAND1, HDAC2, HDAC3, HEY1, HIP1R, HMGB3, HNRNPDL, HOMER1, HOXC4, HRC, HS6ST1, HSP90AA1, HYAL2, IFI16, IFNA2, IFNA8, IGF1, IHH, IL12A, IL3, IL9, ING3, INHBC, INPP5J, ITGA4, ITGB1, ITGB8, ITPR2, JCHAIN, JMJD8, JUNB, JUP, KARS1, KAT2A, KCNE2, KCNJ11, KCTD13, KHSRP, KIAA0319, KIF14, KIRREL3, KNG1, KTN1, LAX1, LDLRAP1, LGALS1, LIMK1, LIPC, LPL, LRP8, LRRC4C, LRRC7, LYN, MAK, MAP1LC3C, MAP2K1, MAPK8IP2, MAPT, MARK4, MBLAC1, MCM5, MDK, MED30, MEIG1, MEIOSIN, MIA3, MICOS10, MIF, MLH1, MMP14, MMP8, MOGAT3, MRPL17, MRPL37, MRPS6, MTOR, MYBL2, MYH10, MYLK, MYO18A, MZT1, NARF, NCBP1, NCF1, NF2, NKX3-2, NLK, NMI, NODAL, NOS1, NOTCH1, NOTO, NOX4, NPNT, NPPA, NPRL3, NRG1, NRXN1, NSL1, NSMCE4A, NSMF, NTRK2, NUCKS1, OCA2, OGDHL, OR2J2, OR2L5, OR2T29, OR4C45, OR52A1, OR52B6, OSTN, P2RX1, P2RX4, PABPC1, PANX1, PBK, PCSK1N, PCSK9, PDCD4, PGD, PIGN, PIGZ, PINK1, PIP, PITX3, PKHD1, PLA2G1B, PLPP3, PODXL, POLR2K, POMGNT1, POR, PPEF2, PPP3R2, PRDX5, PRKACA, PRKCD, PRKN, PRNP, PRRG2, PSMD4, PTAFR, PTN, PTPN12, PTPN23, PTPRO, PYGL, RAB3GAP2, RANGAP1, RAPSN, RASGRF1, RCC2, RD3, RFXANK, RGPD6, RHCE, RHOA, RHOD, RNASEK, RNASEL, RNF8, RPL10, RPL24, RPL26, RRP1, RRS1, S100A7A, S100A8, SAR1B, SARS2, SAV1, SCARF1, SCIMP, SCIN, SCN7A, SCYL3, SELP, SEMA6D, SEMA7A, SENP3, SEPHS2, SEPTIN4, SERPINF1, SF3B1, SFRP1, SGCA, SGK1, SH3GLB1, SIX1, SLC1A2, SLC1A3, SLC25A18, SLC25A22, SLC25A3, SLC34A1, SLC6A19, SLITRK2, SLITRK5, SLPI, SLX4, SMAD3, SMARCA1, SMU1, SNX32, SOS1, SOX12, SOX2, SOX9, SP100, SP8, SPC25, SPI1, SPINK6, SPNS1, SPP1, SPRN, SRD5A2, SRSF11, STAM, STARD13, STIL, STXBP4, SVIP, SYNGR1, SYT1, TACSTD2, TADA2A, TAP1, TBC1D24, TBX6, TCAF1, TEP1, TGFBI, TIMM10B, TIPIN, TLX1, TMCO1, TMEM14B, TMEM86B, TMSB4X, TNF, TNFRSF18, TNFSF18, TNFSF4, TOMM20, TP53, TPSB2, TRIM11, TRIR, TRPM4, TRPM8, TRPV1, TSC1, TSPAN4, TSPAN6, TXNDC17, UBE2B, UBE2Q2, UQCC3, UQCR10, USP17L7, USP27X, USP33, USP8, VCAM1, VGF, VIT, WASHC2C, WDR1, WDR91, WEE1, WFDC8, WLS, WNT11, XRCC1, XRCC3, ZC3H13, ZDHHC17, ZNF281, ZNF541, ZNF544, ZNF703

Column: mmc5.xlsx-h_all_v2022_1_Hs_symbols-Unnamed_442
Genes (421): AATF, ABCA5, ABCB9, ACADVL, ACTBL2, ADNP, AFG1L, AIM2, ALMS1, ALOX15, ALPL, ALS2, ANK1, ANKRD6, AP1G2, APOBEC1, APOC2, APOD, APOE, APP, APRT, ARHGAP35, ARHGAP8, ARHGEF2, ATF4, ATP2A2, ATP2B1, ATP4A, ATP6V1A, ATP6V1B2, ATP8A2, ATR, AUP1, AXIN2, BABAM1, BABAM2, BAIAP2L2, BAZ1B, BBS1, BCL2L11, BMPR2, BORCS6, BRAF, BRD4, BRINP2, BTBD1, CA6, CACNA1B, CACNA1S, CACNG8, CAMK1G, CASR, CAV3, CBL, CBX7, CCBE1, CCDC187, CCL15, CCL21, CCL22, CCNT1, CD1D, CD33, CD40LG, CD5, CD81, CDC42, CDK16, CHMP3, CHMP7, CHRD, CLEC4C, CLIC4, CMPK1, CNTN5, COPG2, CPLANE2, CWF19L1, CXCL8, CXCL9, CXCR4, CYP17A1, DDX21, DDX56, DEFB113, DENR, DNAJA3, DNM3, DOC2B, DPF1, DST, DUSP22, ECPAS, EFTUD2, EGLN1, ELMO2, ELOC, ENAH, ERRFI1, FBXL19, FBXL7, FBXO28, FBXO7, FER1L5, FFAR2, FGFBP3, FPGS, FSHR, FYN, FZD7, GABRA2, GABRB1, GABRG3, GAD1, GATA4, GATA6, GATAD2A, GCLC, GFRA1, GGA1, GH1, GJA1, GLP1R, GLRB, GMFG, GMIP, GNAI3, GNG10, GOLGA8A, GOLGA8B, GPER1, GPR148, GREB1L, GRIN2D, GSDMD, GTF2B, GTF2F2, GTPBP10, H2AZ1, HAGH, HAND1, HAND2, HCK, HELLS, HEPHL1, HERC4, HEYL, HIF1AN, HINFP, HIP1R, HMGCLL1, HMGN2, HOXC10, HSPA2, HSPD1, IBTK, ID1, IFNA10, IFNA4, IFT74, IL10, IL11, IL12B, IL17RC, IL1A, IL36R, INS, ISCU, ISG15, ISL1, ITGA5, ITGB2, ITPK1, IVL, JAZF1, JMJD4, JUND, KAT2B, KCNJ14, KCTD13, KLF7, KLHL22, KNTC1, LAG3, LAMP1, LATS1, LAX1, LGALS3, LIMS1, LIMS2, LPL, LRIG2, LRRC4B, LRRC52, LRRTM2, LYAR, LYN, MAFB, MAP2K2, MAPK1, MARCHF9, MAS1, MCIDAS, MCM6, MDM2, MED10, MEIOSIN, MEX3D, MIA3, MIF, MIXL1, MMP19, MMP2, MMP9, MNDA, MOSPD2, MRPL16, MRPL51, MRPS27, MRPS28, MRPS5, MS4A6E, MSR1, MTMR12, MYC, MYO6, MYORG, NCK1, NDN, NDRG4, NDUFAF5, NFKBID, NIPBL, NLGN2, NLRC4, NLRP1, NOS3, NOX1, NOX3, NPC1, NPHS1, NPM1, NPNT, NPSR1, NPTN, NR3C2, NRROS, NSF, NSRP1, NTRK3, NUP58, OR2AT4, OR2G3, OR2T2, OR5H14, OSGIN2, P2RX5, P2RX7, PACSIN3, PAN3, PANK2, PATZ1, PAWR, PCNT, PDCD4, PDE8B, PDXP, PENK, PI4KB, PIGV, PIK3R4, PIM3, PINX1, PLA2G10, PLA2G4F, PLAG1, PLAT, PLCB2, PLCG1, PLPP6, PLXNB1, POLR2L, PPEF1, PPP1R16B, PPP1R26, PPP1R9B, PPP2R3C, PRAME, PRKAA1, PRKAR2B, PRKCB, PRKD1, PRKN, PRR5L, PRSS2, PSMB4, PSRC1, PTEN, PTPRA, PTPRR, PYGM, RAB7A, RABGEF1, RAP1GAP, RASGRF2, RASIP1, RASL10B, RBMX, RD3, REEP6, RELN, RGPD2, RHBDF1, RHD, RHOA, RIGI, RND1, RNF114, RNF169, RNF6, RPL27, RPS19, RUNX2, S100A9, SART1, SDCBP, SECISBP2, SEMA3F, SENP5, SEPHS1, SERINC5, SERPINB7, SERPINE2, SEZ6L, SFTPA1, SGK1, SHTN1, SIX1, SIX3, SKAP1, SLC16A8, SLC1A3, SLC24A2, SLC25A2, SLC25A23, SLC25A31, SLC26A5, SLC2A8, SLC37A1, SLC4A3, SLC7A5, SLC8A2, SLC8B1, SMAD4, SMAD7, SMARCA2, SMYD2, SMYD3, SNAI2, SNCAIP, SNX6, SOD3, SOS2, SOX10, SPATA6, SPI1, SPN, SPPL2B, SRC, SRF, SSTR5, STEAP4, STRN4, STX5, SUSD4, SUZ12, SYK, SYT4, TAB3, TAL1, TAP1, TAP2, TBX21, TEKT3, TGFBR1, TIMM13, TLCD2, TLR7, TLX2, TMPO, TMSB4X, TNF, TNFAIP3, TNIK, TNRC18, TP53BP1, TPGS2, TPI1, TRABD2B, TREM2, TRMT11, TRPM5, TUBB8, TXN2, TYMS, UBXN6, UCHL1, UQCC2, USP17L4, USP27X, VEGFD, VIP, WAS, WIPF3, WNT4, XRCC5, XRCC6, ZBTB20, ZDHHC24, ZNF16, ZNF436

Column: mmc5.xlsx-h_all_v2022_1_Hs_symbols-Unnamed_443
Genes (410): AATF, ABCA12, ABHD12, ABL1, ACE2, ACR, AGGF1, AIP, AJUBA, AKAP6, ANKIB1, ANKLE2, ANKRD31, ANO1, ANXA1, AP1M1, AP3M1, APOC3, APOD, APOO, APRT, ARHGDIG, ARID1A, ARNT, ARRB2, ATG13, ATG9A, ATM, ATP4B, ATP5MC2, AURKAIP1, AUTS2, AVEN, BANK1, BBS2, BCAR1, BCL11A, BCL9, BHLHE22, BMI1, BMP4, BRAF, BRD7, BRMS1, BRWD3, CACNA2D1, CACNG7, CALCB, CALM1, CCL1, CCL19, CCL2, CCL23, CCNB2, CD177, CD200, CD44, CD6, CD8A, CDH1, CDK1, CEP290, CFAP96, CFC1, CHD8, CHMP6, CHST5, CLIC5, CLIC6, CLIP3, CNIH4, COA3, COL6A5, CORO1C, CPNE5, CRB2, CTNNAL1, CUL3, CXCL12, CYP4F12, DACT1, DDA1, DDX4, DEFB114, DGAT2L6, DICER1, DLGAP5, DNAH11, DNAJA3, DNM3, DST, ECSIT, ELAC2, ELOB, EML6, ENOX1, ENPP7, ERGIC1, ESRP1, ESRP2, F11R, FAF2, FBXL3, FGF20, FKBP4, FMN1, FOSB, FOXK1, FSD1, FZD8, GABBR1, GABRA3, GABRB1, GABRP, GAD2, GAK, GCLM, GCNT2, GFRA3, GHR, GJA10, GLI2, GLRA1, GLS, GMNC, GNGT2, GOLGA8O, GPC1, GPR143, GPR18, GPR52, GPR65, GPS2, GPSM2, GREM1, GRM2, GTF2H1, H2BC5, HADHB, HAL, HAND2, HAVCR2, HCLS1, HES5, HEY2, HOXA1, HOXC11, HP, HRAS, HSD17B12, HTR2A, HTR2B, IFIT2, IFNA13, IFNA5, IFNG, IFT80, IGF2, IL10, IL12A, IL12RB1, IL1B, IL27, IL27RA, IL31, ILF3, INO80, INSR, ITGA2, ITGA7, ITGB3, IVD, JAK1, JUN, KCNA5, KCNJ16, KIRREL3, KLF7, KLK14, KLK6, L3MBTL1, LAG3, LAMP1, LAT, LDB1, LGALS9, LILRA4, LIME1, LRP5, LRRFIP2, LZTFL1, MAG, MAGEA2, MAGI2, MAP1LC3B, MAPK8IP2, MAX, MCM7, MDFI, MECP2, METTL16, MFF, MFSD2A, MID1IP1, MLH1, MME, MMP19, MMP2, MPL, MPV17L, MRPL30, MRPL41, MRPL45, MT3, MTOR, MVP, MYH10, MYO16, NCS1, NDFIP1, NDN, NDUFA9, NEURL3, NLGN3, NLN, NLRP2, NOD2, NOP14, NOTCH1, NPY5R, NR4A3, NRAP, NRGN, NRP1, NSFL1C, NSUN3, NTF3, NTN1, NUF2, OR10A2, OR2C3, OR2G2, OR51E2, OR5H15, OVOL2, P2RX7, P2RY11, PA2G4, PACSIN1, PAF1, PATZ1, PAX6, PCSK9, PDC, PDS5B, PFN2, PGK1, PHB1, PIP5K1A, PLA2G2A, PLCB1, PLK1, PML, POLR3K, PPARA, PPEF2, PPIG, PPM1E, PRDX1, PRKAA2, PRKCE, PRKCZ, PROX1, PRPF40B, PRSS3, PSD4, PTGIS, PTPRE, PTPRO, QARS1, RAB8A, RAB8B, RAD23B, RADIL, RAE1, RANBP2, RANGRF, RAPGEF2, RASGRF1, RBM41, RGMA, RHOC, RHOH, RHOJ, RIF1, RIPK1, RNASET2, RNF185, ROR1, RPIA, RPL35A, RTP2, RUNX3, RYK, SBNO2, SCRIB, SEC61A1, SEMA3B, SEPTIN2, SERPINI1, SFTPA2, SH3RF1, SHC2, SHISA8, SHLD2, SHOX2, SIN3A, SIX3, SKI, SLC10A7, SLC11A1, SLC1A4, SLC25A19, SLC30A10, SLC38A2, SLC39A6, SLC39A7, SLC4A11, SLCO4C1, SMARCA4, SMIM22, SMOC2, SND1, SOCS5, SORBS2, SOX18, SOX4, SOX8, SPP1, SPPL2A, SPTA1, SRC, SRPX2, SST, STK39, STMN1, SULT4A1, SYCE3, SYT10, SYT12, SYT5, SYT7, TAF1, TAPBP, TAS2R5, TAX1BP3, TBC1D3, TBCD, TBL1Y, TEAD2, TERF1, TEX15, TGFBR2, TMC5, TMEM106B, TMUB1, TNFAIP1, TNRC6B, TNXB, TP73, TPGS2, TRAF6, TRIM46, TRMT61B, TRNAU1AP, TRPC4AP, TTR, TUBB2B, UBC, UCN, UGGT2, UNC5C, UPF3B, USP14, USP17L2, USP17L3, USP6, UVRAG, VAMP8, VAPA, VPS28, VPS35, VPS36, VPS72, VSNL1, VWC2, WAC, WASHC2C, WDR4, WDR83, WNT1, YY1, ZC3H12A, ZDHHC1, ZDHHC23, ZFAND6, ZFP36L2, ZNF207, ZNF683, ZW10

Column: mmc5.xlsx-h_all_v2022_1_Hs_symbols-Unnamed_444
Genes (415): ABCC1, ABL1, ACTB, ADGRB3, AIFM1, AJUBA, AKIRIN2, ALKAL1, ALKBH7, AMH, ANK2, ANXA8L1, APCS, APOA2, APPL1, APPL2, ARFGAP3, ARID1B, ARID5B, ARL15, ARPC5, ASH2L, ASIC1, ATP2B1, ATP5F1A, ATP7A, ATXN7L3, BBS4, BCAR3, BCAT1, BCL9L, BDNF, BECN1, BEST2, BICRAL, BMP10, BMP2, BMP5, BMPR1A, BORCS6, BPIFB3, BRCA1, BTC, CACNA2D4, CACNB1, CACNB4, CACNG7, CACNG8, CALB1, CALHM6, CAPRIN1, CBFB, CCAR1, CCL11, CCL21, CCL24, CCL3, CCNB1, CCNE2, CD19, CD1D, CD34, CD36, CD47, CD59, CD83, CDC25C, CDC42BPA, CDC7, CDK1, CDK12, CDKL5, CEP290, CFL1, CHCHD7, CHMP1B, CHMP2B, CHMP4C, CHRNA9, CLCF1, CNEP1R1, COPS2, CPTP, CRK, CSGALNACT1, CYFIP2, DAAM2, DAPK2, DDAH2, DDIT4, DDR2, DEFB116, DGKZ, DHX35, DOLK, DPP10, DPPA3, EHBP1L1, EIF2AK3, EIF2AK4, EIF4ENIF1, ELOC, ELP5, ENAH, EPGN, EZR, FADS1, FARP1, FASLG, FBXL19, FBXO2, FIG4, FOXP1, FRAS1, FTO, FURIN, FUT1, FZR1, GABRA4, GABRB2, GAPDH, GBA1, GBF1, GBP5, GBP7, GDF2, GDF5, GFM2, GGA1, GHRH, GIGYF2, GJB1, GLI1, GLI2, GLI3, GLRA2, GON4L, GPATCH8, GPX1, GRID2, GTF2H2, GTF2H2C, HAND2, HARS1, HAS2, HCK, HERC4, HIF1A, HOXA2, HOXC13, HTR2B, HTT, IFIT1, IFITM1, IFNA14, IFNA6, IFNAR1, IFRD1, IGFBP5, IHH, IKBKG, IL12B, INHBB, INSL3, IRAK1, IRS1, IRS2, ITCH, ITGA9, ITGAX, ITGB6, JUN, JUND, KARS1, KCNK1, KCNK10, KCNN4, KCP, KCTD17, KLF4, KLK14, KLK5, LAMP1, LBP, LDB1, LDHC, LIAT1, LIF, LIN7B, LMOD2, LPIN3, LRIT3, LRRC8E, LSM4, LTF, MAD1L1, MAP1LC3C, MAP3K7, MAP4K2, MAPK9, MASP1, MBP, MCOLN2, MCTP1, MDGA1, MDK, MDM2, MECP2, MEF2C, MEIG1, METRN, METTL16, MGARP, MGAT3, MKRN2, MMP15, MMP8, MORC2, MPC2, MPO, MRPL27, MRPL40, MSGN1, MTOR, MTTP, MXRA8, MYO18B, NAGPA, NANOS2, NCS1, NDUFAF2, NDUFS3, NEDD4, NEK4, NEUROD1, NLRP12, NOTCH2, NPLOC4, NPY1R, NR5A1, NRP2, NSF, NTF4, NTNG2, NUAK2, OR10S1, OR2A4, OR2C3, OR51F1, OR5K3, OR6C2, P2RY1, PADI6, PAH, PARD6A, PARP16, PAX8, PCIF1, PCLO, PDE5A, PDP1, PDS5A, PECR, PER2, PGK2, PHACTR4, PHIP, PIAS2, PKD1L3, PLA2G4A, PLA2G6, PLK1, PLPP7, PML, PNP, POLE, POR, POU1F1, PPARD, PPP1CA, PPP1R12A, PRKAA1, PRKAB1, PRKCSH, PRKD2, PRTFDC1, PRUNE1, PSEN1, PSMB10, PSMB2, PSME4, PTEN, PTH, PTPRG, PURA, PYCARD, RAB11FIP5, RAB14, RAB22A, RABEP1, RAC1, RACGAP1, RAPGEF6, RASD2, RBFOX2, RBP4, RCC2, RERG, RETREG2, RFX6, RHBDD2, RHOC, RICTOR, RIMBP3B, RIMS2, RNF31, ROCK2, ROR2, RPL7, RPS6, RPS6KB1, RUBCNL, RUNX1, RUVBL1, SCAP, SEC61A1, SEMA3F, SEMA5B, SERINC2, SERPINE2, SERPINI2, SESTD1, SFTPB, SGK1, SH3KBP1, SHH, SIRT2, SKA2, SKI, SKP2, SLC1A1, SLC1A5, SLC24A2, SLC5A5, SLC5A7, SLC7A11, SMAD7, SMARCB1, SMG1, SMIM1, SMPD1, SNX32, SOX12, SPARC, SPRR3, SRC, SSNA1, STAT5B, STAU1, STEAP2, STK3, STMND1, SUPT3H, SUZ12, SVIP, SYCE2, TACR1, TACSTD2, TADA2B, TAOK3, TBC1D15, TBC1D25, TBC1D3H, TCEA2, TCF4, TCP1, TDG, TDRD1, TERF2, TGM2, THOC3, TIMM22, TM9SF4, TMC7, TMED3, TMEM100, TMEM176B, TMEM208, TMEM88, TNFAIP3, TNFRSF14, TOMM70, TPGS1, TRIP12, TRPC4, TRPM2, TSPAN12, U2AF1, UPF3A, USP17L2, USP33, USP47, VCP, VCX, VEGFA, VILL, VSIR, VSX1, WDR33, WNT10B, WNT4, ZC3H12A, ZDHHC8, ZNF451, ZNF91

Column: mmc5.xlsx-h_all_v2022_1_Hs_symbols-Unnamed_445
Genes (421): AAK1, ACHE, ACKR3, ACTC1, AGO3, ANK3, ANXA1, AP4E1, APBB2, APOC2, APOE, APOM, APP, APPL1, APRT, ARHGEF1, ARHGEF10, ARHGEF7, ARL3, ARL8B, ASAH2, ASPG, ASTL, ATG16L1, ATOX1, ATP6V0D2, ATP6V1F, AURKA, AURKAIP1, AZGP1, B2M, B4GALT1, BBS4, BCL6B, BHLHE41, BID, BIN1, BMP4, BMPR1B, BOP1, BRAF, BRCA2, BRK1, BST2, BTG2, BTK, BUD31, CACNB2, CACNG7, CALB2, CAMK1, CAPRIN2, CARD9, CASP14, CASQ1, CAV3, CBLL1, CBY1, CCL13, CCL23, CCL5, CCN1, CD151, CD2, CD27, CD2AP, CD36, CD46, CD68, CDC20, CDC42BPA, CDC5L, CDK1, CDK5RAP2, CDK5RAP3, CENPH, CEP290, CEP295, CEP97, CFC1B, CGNL1, CHD5, CHD7, CHMP2B, CHTOP, CLOCK, CLSTN3, CNIH2, CRLF2, CRLS1, CTDP1, CWC25, CXCL9, CYBRD1, CYP27C1, DDR2, DEFB119, DENND2B, DENND2D, DGKZ, DHRS11, DHX16, DHX30, DNAH1, DNAJC3, DSTYK, ECHDC1, EIF2AK1, EIF3A, ELOC, EMC9, EPS8L2, EYS, FASTKD3, FBXL3, FBXL6, FBXW2, FBXW7, FGF21, FGFRL1, FHOD3, FLNA, FOXF1, FOXM1, FTO, FUT2, FUT4, FUT7, FYN, FZD7, GAB1, GABRB3, GABRR1, GALNT16, GARIN1A, GBF1, GFI1B, GH1, GHRHR, GJB2, GJC2, GK5, GLG1, GLI2, GLI3, GLIPR1L1, GLRA3, GLRB, GLUL, GOLGA8H, GPX4, GREM1, GRIP1, GRM6, GSPT1, GTF2H3, H4C8, HASPIN, HCLS1, HDAC2, HEG1, HES3, HEXA, HGS, HHEX, HIP1, HKDC1, HOXA3, HPX, HTR2C, IFNA16, IFNA7, IFT70A, IGF2, IL13, IL17A, IL1B, IL33R, IL6, ING3, INHBA, INS, INSM2, IPO11, ISL1, ITGAD, ITGB1, ITGB4, ITGB7, JUNB, JUP, KAT6B, KCNK15, KCNK2, KCTD10, KCTD2, KCTD21, KDR, KIF11, KIR2DL4, KPNA6, KRT26, L1CAM, LAG3, LAT2, LBP, LDLR, LETMD1, LIG1, LIMK2, LMNB2, LPAR3, LRP4, LY96, LYN, MAGEA2, MAGOH, MAIP1, MAP3K4, MAP3K5, MAS1, MBD2, MBTD1, MEA1, MEFV, METTL3, MINDY4B, MMD, MN1, MRC1, MRPL35, MRPL38, MRPS18B, MTA1, MTO1, MTX1, MYO1B, MYOT, NALCN, NASP, NCBP3, NCKAP1L, NDRG4, NECAB3, NECTIN1, NEUROG1, NFATC2, NGF, NLE1, NMT2, NOCT, NOG, NOTCH3, NPHP4, NPNT, NPTN, NPY5R, NR0B2, NR1D1, NRARP, NRP1, NSF, NTF3, NTRK1, NTRK3, NUFIP1, NUMA1, NUMB, NUP42, OCA2, OPN3, OPRM1, OR13A1, OR51E2, OR52B2, OR5K4, OR5V1, OR6C4, P2RY2, PAM, PARVA, PCDH18, PDCD5, PDS5B, PGM1, PHF23, PIK3CA, PIWIL3, PKD2, PLA2G10, PLAT, PLEC, PMPCA, PNPT1, PODXL, POLR3B, POM121, PPA1, PPARA, PPEF1, PPEF2, PPP1CB, PPP1R15A, PPP3CA, PRDM9, PRKAB2, PRSS12, PSEN1, PSMB7, PSRC1, PTGR1, PTH1R, PTN, PTPN2, PTPRJ, PYGO2, QDPR, RAB11B, RAB11FIP1, RAB35, RAB39A, RABGEF1, RACGAP1, RAD51B, RALB, RCHY1, RENBP, RFXANK, RHEB, RIF1, RIMBP3B, RIPK2, ROBO4, RPL38, RPS27, RPS3, RPS7, RRP1, RYK, S100A7, SAMM50, SCG5, SEH1L, SEMA4A, SEMA4G, SEMA7A, SENP1, SERPINA2, SFTPC, SHANK1, SKP2, SLC25A24, SLC2A13, SLC38A2, SLC4A3, SLC6A4, SMAD4, SMARCC1, SMARCD3, SNAI1, SNX7, SOCS1, SP3, SPP2, SPTBN4, SRC, ST6GALNAC1, STAC2, STAT6, STK11, STK26, STK4, STRN3, SYT17, TANC2, TAS2R43, TAT, TBC1D24, TBX3, TBX4, TCP1, TERT, TFAP2C, THBS3, TICAM2, TLR9, TM7SF2, TMEM102, TMEM176B, TNC, TOLLIP, TPT1, TRAF7, TRIM34, TRPC4AP, TRPV4, TSHR, TSLP, TSPAN15, TSPY2, TSPYL2, TUBB2B, TWIST1, UBE2L3, UBE4A, UCHL5, USP17L1, USP47, USP7, UTRN, VAMP3, VAMP8, VEGFB, WNK1, WNT16, XBP1, XDH, ZNF281, ZNF655, ZRANB2, ZSCAN23

Column: mmc5.xlsx-h_all_v2022_1_Hs_symbols-Unnamed_446
Genes (412): ABCA12, ABHD17C, ABLIM3, ACAD9, ACD, ACSM2B, ACSS1, ACSS2, ADAM15, ADCY10, ADTRP, AFDN, AGBL3, AIMP1, AJUBA, ALG5, ALKBH5, AMBN, AMIGO1, ANXA2, ANXA3, APOB, APOC3, APOD, APOE, APTX, ARAF, ARHGAP44, ARHGEF2, ARL6IP1, ARPC1B, ARRB1, ATP1A1, ATP2B4, ATP5MC3, ATP6V1G3, ATRX, ATXN3, AURKB, AURKC, AXL, B2M, BAMBI, BCAT2, BCL10, BCL7B, BDNF, BECN2, BID, BMAL1, BMP4, BMPR2, BOD1L1, BOLL, BRS3, BTRC, BUB1, C2CD5, CACNB3, CACNB4, CACNG6, CALM2, CASP2, CATSPERE, CAV1, CBARP, CCDC187, CCDC8, CCHCR1, CCL14, CCL25, CD27, CD28, CD38, CD3D, CD40, CD74, CDKN2B, CDY1, CFAP65, CGNL1, CHMP6, CHTOP, CLEC18A, CLIC4, CNGB3, COG6, COQ10B, COQ9, COX6B1, CPLX3, CR1, CXCL11, CYFIP2, DCSTAMP, DCTPP1, DDR2, DEFB121, DENND1A, DET1, DKK1, DNAH1, DPYSL5, DYNC1I1, ECHDC3, EIF3B, EIF4A3, EIF4ENIF1, ERRFI1, ESYT2, EXOC1, F2RL2, FADD, FAM110C, FAM3A, FBXL2, FBXL5, FBXO2, FBXO44, FERD3L, FIS1, FOS, FOSL1, FOXM1, FPR2, FSCN3, FSTL5, FUT3, FUT7, FUZ, FZD2, GABRA5, GABRG2, GABRR2, GAS6, GBE1, GDF3, GH2, GHSR, GJB3, GLI3, GLP1R, GLUL, GNA11, GNA12, GPR21, GPR65, GRIA1, GRIP2, GRM5, GRN, GTF2H4, GTPBP2, HCAR3, HCN2, HELT, HEXB, HGF, HIC1, HLA-DRB1, HOXA4, HOXD3, HRAS, HSD17B8, HTR3A, IFNA17, IFNA8, IFNL1, IFT22, IGL, IL15, IL18, IL4, IL6, IL6R, INPP5B, INSM1, IPMK, IRAG2, ITGA1, ITGAE, ITGB6, ITPKA, JUP, KARS1, KCNMA1, KCNT2, KDM4A, KIF25, KIF26B, KIF2A, KIFBP, KIT, KITLG, KLHL24, KLK3, KRT20, KRT23, KRT76, KRTAP12-2, LAMA4, LATS1, LCK, LCP1, LDLRAP1, LEP, LIG3, LIN28A, LLGL2, LMO4, LMTK2, LPAR3, MAIP1, MAN1A1, MAP3K20, MAP3K4, MAPK8IP2, MARCHF9, MARS1, MDH1, MDK, MED1, MEN1, MFN2, MGA, MICAL1, MICAL2, MID1IP1, MKKS, MMP9, MORC1, MPO, MRPL36, MRTFB, MSH6, MSTN, MT-ATP6, MT3, MTMR12, MUL1, MUSK, NABP2, NBN, NCF1, NCOA6, NECAB1, NF1, NFATC3, NINJ1, NLRP12, NOTCH4, NR5A1, NRP2, NSG1, NTF4, NTRK2, OCRL, OPN3, OPN4, OR2B2, OR2S2, OR5H6, OR6C65, OR6V1, OR8D1, OR8S1, OSMR, OTUB2, P2RY6, P4HA1, PABPC4, PADI6, PARN, PATZ1, PBRM1, PDE5A, PDE6G, PDIA3, PEA15, PELO, PGM3, PHF19, PIK3CB, PIWIL3, PLCL1, PLEKHF1, PLET1, PLG, PLN, PLXNB2, POU3F1, POU3F2, PPARD, PPARG, PPME1, PPP1CC, PPP3CB, PPP6C, PRDX2, PRKACA, PROK1, PRSS56, PSMA8, PSME1, PTPRR, PTPRZ1, RAB33B, RALA, RANBP2, RANBP3, RAP1A, RBM38, RDH8, RHOG, RHOQ, RIN3, RIOX2, RMND1, RNF20, RPL6, RPS8, S100A8, SARS1, SELENOP, SEPHS2, SEPTIN4, SERBP1, SERINC1, SFTPD, SLC25A11, SLC27A1, SLC2A1, SLC2A4, SLC35A3, SLC39A3, SLC5A5, SLC67A1, SLC8A1, SLC8B1, SMAD3, SMAD7, SMARCC2, SNCB, SNRNP40, SNX33, SOAT2, SOD1, SPATA31C1, SPATA31C2, SPI1, SPIDR, SPOP, SPTBN4, SRCIN1, SRF, SRRM4, SRSF7, SSBP2, SSNA1, SST, ST6GALNAC3, STIM1, STK11, STXBP1, STXBP4, STYK1, SVIP, SYNGAP1, SYNJ2BP, SYT12, TARM1, TCF3, TECTA, TEK, TELO2, TEX14, THPO, TIGAR, TMCO1, TMED3, TMEM186, TNP1, TOP1, TOP2A, TP63, TRIM58, TRPM1, TRPM3, TRPM4, TSC1, TUB, TUBAL3, UCHL5, VASP, VCP, VEGFC, VNN1, VPS35, WASHC3, WDR43, WNK1, XPO1, YES1, ZBTB20, ZCCHC3, ZDHHC2, ZFP36L1, ZMYND8, ZNF281, ZNF830, ZNRF1, ZWILCH
